Gene lists read by software from the paper's tables and supplementary files (Rummagene). Names were converted to human gene symbols, whatever the organism studied; row order is not kept.

Genes (5): DMPK, NRG1, CP, OCA2, CFTR
Column: 12866_2025_Article_3916.nxml-Table_1-Nutrient_levels2

Paper: PMC11948808
